Paper: PMC10789691
Source: Rummagene, which extracts columns of genes from supplementary tables. Genes are given as human symbols even where the study used another organism, and not in the table's order.

Column: 125_2023_Article_6043.nxml-Table_3-Upregulated_n_16
Genes (15): SELPLG, B3GLCT, SCAF1, SMIM19, VASH1, TIAM2, DVL2, DPF2, ARHGAP25, USP6NL, CTNND2, CHMP1B, PPP1R1B, CD180, TLE3

Column: 125_2023_Article_6043.nxml-Table_3-Downregulated_n_16
Genes (16): ADAM22, PBRM1, VANGL1, KRT1, JUP, RBM34, CPSF4, CNOT10, KRT76, CRNKL1, THOC6, TMBIM6, THOC2, ARHGEF7, FGD5, CAMK2D
